Paper: PMC7524724
Source: Rummagene, which extracts columns of genes from supplementary tables. Genes are given as human symbols even where the study used another organism, and not in the table's order.

Column: 41598_2020_71823_MOESM2_ESM.xlsx-Table_S2-Gene_Name
Caption: such as response to external stimulus, immune response or defense response (Fig. 3a, Table **S1**)  Supplementary Tables
Genes (27): C4A, CYBB, TLR2, VSIG4, C3, SLC11A1, BST2, IL10RB, CD180, PLA2G2F, TFRC, RUNX1, MASP1, PTN, IL27RA, ID2, C5AR1, CD14, CLU, CCR1, CXCL8, CXCR4, CXCL2, THBD, IFI30, IRF8, ANGPT1

Column: 41598_2020_71823_MOESM2_ESM.xlsx-Table_S4-Gene_Name
Caption: such as response to external stimulus, immune response or defense response (Fig. 3a, Table **S1**)  Supplementary Tables
Genes (164): CKM, FBP1, APOA1, CASP1, TPM1, LIPG, RBP1, SOCS3, PM20D1, DUOX2, FST, CS, NCF2, MGST1, CCL24, FOXO1, TLR4, MX1, CCR1, SDR16C5, NOS2, CPT1B, AMPD1, RAMP1, DGAT1, BMP3, SLC2A4, GAP43, HMOX1, PNPLA2, CLU, CHGA, SNCG, HBB, IDH3B, GPX3, CD180, BCKDHB, GRB10, IL23R, PON3, PC, GYS1, ACO2, OXCT1, CYBB, AGPAT1, EPHX2, PLIN1, CIDEA, IVD, GOT1, SOD1, CXCL8, EBP, PRKAA2, PPARG, COX7A1, HP, CKMT2, PON1, CCL2, TGFB3, SREBF1, ALDOC, RXRG, SYK, FITM1, SELL, PNPLA3, HACL1, ECHS1, F3, ACAA2, GAPDH, CCL27, CCL14, FBP2, MDH1, COX10, PCK1, TALDO1, VSIG4, GPI, INPP1, TIMP1, SCD, BCO1, ADSL, CYCS, LPIN1, IL18R1, STAR, IL10RB, CAV2, LHCGR, CD14, HSPA1L, LBP, ETFB, ACKR4, AOX1, LPL, LEPR, TCAP, PGM1, AKR1C1, CDO1, THRSP, PTGES, IPO5, ID2, PGK1, APOE, TSHR, ACOX1, RFC3, PON2, CYP7A1, MSRB1, AGXT2, HK2, ACTN2, PGLYRP2, SOD3, FOS, ACLY, CCL19, GPD1, PFKFB1, SLC11A1, PMVK, PDHB, POR, ADIPOQ, GHR, PLCD4, CAPN3, LEP, CAT, LPIN3, DHRS4, PFKM, PRDX3, HSPA8, FITM2, CALR, ADIPOR2, XDH, CKB, GBP1, IGFBP5, FAAH, DMD, CXCL2, SPARC, HAS1, CCR7, GBP2, IL1A, PLAU, PLA2G2F, MYOT, PCCB

Column: 41598_2020_71823_MOESM2_ESM.xlsx-Table_S5-Gene_Name
Caption: such as response to external stimulus, immune response or defense response (Fig. 3a, Table **S1**)  Supplementary Tables
Genes (117): BCKDHA, BCO1, CYBB, HMOX1, HK2, CAT, LIPG, IVD, CLU, DUOX2, LEP, PCK1, CHI3L1, PLCD4, CYCS, LPIN1, RBP1, PLA2G2F, PNPLA2, PNPLA3, SDR16C5, INPP1, CDO1, PC, GAPDH, CIDEA, HBB, PGK1, DGAT1, PRXL2B, PMVK, FITM1, BCKDHB, AMPD1, COX10, ENPEP, PRKN, IDH3B, ACAA2, COX7A1, PGM1, ADIPOQ, ACOX1, ALDOC, HACL1, GPD1, ACLY, FMO1, PPARG, CYP7A1, PFKFB1, GOT1, GPI, PDHB, MGST1, EPHX2, PFKM, HSPA8, AASS, PLBD1, PLA2G4B, TALDO1, SOD1, ARG1, ACO2, CAV2, IDH2, GYS2, PCCB, AKR1C1, HAS1, NCF2, DHRS4, CPT1B, STAR, APOA1, LPIN3, DDO, ADSL, CS, PLIN1, AGPAT1, TET1, OXCT1, SCD, FBP1, XDH, EBP, GRB10, ECHS1, ID2, PM20D1, FBP2, GYS1, CKB, PTGES, SLC2A4, CDA, NOS2, FITM2, ETFB, NCEH1, TIMP1, SOD3, AOX1, MDH1, CKM, FAAH, CKMT2, APOE, GPIHBP1, SOCS3, GPX3, PSPH, AGXT2, THRSP, LPL

Column: 41598_2020_71823_MOESM2_ESM.xlsx-Table_S7-Gene_Name
Caption: such as response to external stimulus, immune response or defense response (Fig. 3a, Table **S1**)  Supplementary Tables
Genes (37): CAV2, TMOD4, KCNE3, TPM1, ADIPOQ, DMD, CHGA, SGCD, ACTN2, CSRP3, TNNC2, TNNC1, ACTC1, PDLIM3, FOS, TPM2, TNNI2, SIX1, MYF6, ID2, ADORA1, PGR, POPDC2, TNNT3, TNNI1, CAPN3, ACTA1, MYH7, NRAP, SRPK3, ADRA1A, NOS2, F5, TCAP, ENPEP, CASQ1, TNNT1
